Source: Rummagene, which extracts columns of genes from supplementary tables. Genes are given as human symbols even where the study used another organism, and not in the table's order.

Genes (111): AMBRA1 APOD ARHGAP17 ARHGAP18 ARHGAP22 ARHGEF18 ARHGEF28 ASCC3 ATF7 ATF7IP ATF7IP2 ATG13 ATG5 BCAM BCL2A1 BCL2L1 BNIP2 BRINP2 C1QA C1R C1S C4BPA C5 CCL1 CCL11 CCL2 CCL20 CCL21 CCL28 CCL3L1 CD163 CD274 CD36 CD44 CD46 CD5 CD5L CD8B CDH17 CDH8 CFLAR CPED1 CRADD CTSL CTSW CXCL10 CXCL11 CXCL13 CXCL8 CXCL9 CXCR2 CYP1B1 CYP26B1 CYP7A1 DUOX1 DUOXA1 EPS15 EPS15L1 EPS8 FCGR1A FCGRT FCN2 FCRL1 FCRL3 FOCAD IFI44L IFNGR1 IGSF11 IL11RA IL12A IL13RA2 IL17REL IL18BP IL18R1 IL21 IL21R IL33 IL6 IRAK2 IRF8 ISG20 KLRD1 L1CAM LAG3 LRBA MTCL2 POR RIPOR2 SIPA1L2 SOCS7 STAT6 TAFA4 TIGIT TIMP1 TIPE3 TLR7 TNFRSF18 TNFRSF4 TNFRSF6B TNFSF18 TREM2 TRERF1 UBE2K UBE3B UBN2 UBR2 UCHL3 UHRF2 USP16 USP4 USP54
Column: jvs-23-e2-s005.xls-jvs-23-e2-s005-Unnamed_1
Caption: genes, interferon, chemokine family, complements, scavenger receptors family, histocompatibility complex I, and toll-like receptor (**Supplementary Table 5**)  Supplementary Table 5The DEGs associated with immune responses in different groups

Genes (11): CDCA3 CTSL DUOX1 F13A1 FOLR1 IL21 ITGBL1 KLF1 PKHD1 STEAP4 TIMP1
Column: jvs-23-e2-s001.xls-jvs-23-e2-s001-Supplementary_Table_1_Primers_of_RT-qPCR_pathogen_load_and_for_the_validation_of_selected_genes
Caption: were special to the PRRSV N and HPS infB genes [22] as described in **Supplementary Table 1**  Supplementary Table 1Primers of qRT-PCR pathogen load and for the validation of selected genes

Paper: PMC8799943
